Paper: PMC6241510
Gene lists read by software from the paper's tables and supplementary files (Rummagene). Names were converted to human gene symbols, whatever the organism studied; row order is not kept.

Column: ooy010.nxml--Unnamed_0
Caption: information about di and vj by extracting the 14 high-level multivalued features listed in **Table 2**  Features extracted for a cohort description di and hospital visit vjFeatures encoding information about the cohort descriptiondiF1F2F3Features encoding information about the candidate visitvjF4F5F6Features encoding the relationship between the cohort descriptiondiand candidate visitvjF7F8F9F10F11F12F13F14
Genes (10): ATP5PF, F11, F9, F3, F5, F8, F2, F7, F12, F10
